Gene lists read by software from the paper's tables and supplementary files (Rummagene). Names were converted to human gene symbols, whatever the organism studied; row order is not kept.

Genes (9): GPR101, GNAS, AIP, DICER1, SDHA, MEN1, TSC1, PRKAR1A, RET
Column: v1.xml-Table_1-Gene

Paper: PMC6289528
